Paper: PMC6380035
Source: Rummagene, which extracts columns of genes from supplementary tables. Genes are given as human symbols even where the study used another organism, and not in the table's order.

Column: 13148_2019_618_MOESM4_ESM.docx-0-Gene
Caption: RT-qPCR/RT-PCR were carried out as previously [29]. Primer sequences are listed in Additional file **4**  Table S1. Pyrosequencing and transcriptional primer sets used in this study. Pyroassay primers are given as bisulfite converted sequence. The same primers were used for both RT-PCR and RT-qPCR. (DOCX 15 kb)
Genes (5): ACTB HPRT1 NXN PRKAR1B ZFP57
